Gene lists read by software from the paper's tables and supplementary files (Rummagene). Names were converted to human gene symbols, whatever the organism studied; row order is not kept.

Genes (728): DICER1 BLCAP SEC23A PTPRR GOLT1B TMEM64 MAPRE2 CNN1 TIMP2 API5 CROT DCP2 CPNE5 RAB29 HIVEP3 HAS3 PADI1 UBE2V2 ERO1B BTN3A2 KPNA7 CRABP2 SNX5 MGLL TRAF3IP2 EGLN3 PSD3 TBC1D1 SERTAD4 VGLL1 PALM3 APOBEC3H BCL11A TAF9B CCL26 ERVMER34-1 CTH INHBB SUV39H1 TRIM22 STX3 TP63 PNPLA3 CNTNAP3B HSH2D DDO FRRS1 TIPARP ZNF697 CFD DUSP1 GLCCI1 FBP1 PIK3R3 CDH1 PLAC8 TLK1 TXNRD1 SPINT1 MBOAT1 DBNL PAX9 C4BPB SLC39A10 CIPC OTUD3 NOTCH1 HLTF PLAAT2 BNIPL CCNT2 USB1 ATM DUSP5 JAZF1 ALPG LMBR1 SUCO RCOR3 SEC24A SPATA2 EGR1 RAB2A CCDC144A UBA7 TRIM24 RALGPS1 TPD52 ACSS1 FAM168B MTSS2 NEBL RCAN3 LY6G5B PHTF2 KDM1B DCAF6 CRYGC TNPO1 ERCC4 WDFY2 GSDME SLC2A9 CCDC88A PKP1 SOCS2 NCOA7 ECI2 CDC37L1 RAB22A SLC25A42 ACY1 ENTPD7 TMEM229B TRNP1 MAL2 TBC1D2 KCNK5 SMYD2 GALNT18 RCBTB2 ST6GALNAC2 ACTL6A MTAP S100A4 CCDC121 POLE4 MTCH2 BMP4 MBLAC2 ANKRD1 SUSD2 LSM14B CETN3 PGGT1B TMEM65 CHKA SUN3 NFASC CAST FLVCR1 EVI5 SYTL2 VDR TESK2 NNMT LIFR MICA SLC47A2 CTHRC1 AIM2 TXNDC12 YPEL3 SEC14L2 C1orf216 ZNF25 NFYB NIPSNAP3A KLHL3 ZBTB5 TULP3 LYPD6 ERRFI1 LLGL2 GNE SCEL AOC1 SETD6 ZG16 RTKN2 NEMP2 CTF1 SMOX PLA2G10 CLCA2 SAA2 RAB1A IFI44 PIK3CA MAPT SULF2 RUNX1 CNGA1 DYRK4 HIF1AN TACC1 SNAPIN PRDM1 LNPK CARD9 ACE2 PRKAA1 ANKRD10 IFITM10 TSEN34 TMEM50B MAP3K8 SLC25A12 PRR3 GLP2R MCOLN3 RBM47 PFKM KLHL21 LRRC23 RNF152 ECM2 CLDN3 ULBP2 DEFB1 CCNG2 CASP10 TNFSF14 EMP1 SLC2A3 CNTRL ARID3A PLS1 BDKRB1 RASSF5 CNP BATF SECTM1 KLHL8 DCAF7 INSR LCK MANEA AKIRIN1 CALB1 ACAD9 CLDN4 TENT5B ATAD2 MITF HSPB8 NBN TG MN1 RNF223 ARHGAP22 CDK2 IL6 ZNF219 RGS12 MOSPD1 BRICD5 JMJD7 AMPD3 TP53I11 OR7C2 ZBTB7A COL12A1 TRERF1 RNF169 CCNL2 PDP1 CREM GPR37L1 GSDMD INTS6L ITPK1 GATA3 TMEM138 IL4I1 OAT CEP55 TMPRSS13 CD68 ILRUN ASGR1 NFX1 SH3PXD2A AZGP1 CCBE1 EDIL3 ST3GAL5 PYCARD CYP11A1 JOSD2 FA2H APOBEC3G TSPAN5 SDHA LHX6 CHMP2B SLC17A5 B9D1 CRYL1 PCDH1 PHLPP2 IL2RG GALK2 FAM181B SERPINF1 CREB5 EPN3 ATG4A DNAH17 DKK3 PCGF5 KCNJ15 SPIN4 ENDOD1 TUFT1 TSPAN15 PRSS22 CBR3 PRAG1 CA13 ANKRD33B CD44 KIF14 DZIP1 MPV17 MCTP2 TTLL11 ESS2 IFIT2 SMARCC2 PEX39 SLCO3A1 PPFIBP2 EPHX2 FRMD3 CMPK1 VSIR NRARP OSBPL1A MIMS1 AKR1B10 SELENOP SCO1 HADHB KRT83 SLC7A7 C6orf132 LOC728743 IFNAR2 CFAP119 WDR47 DNAJC1 TMEM45A RIN1 TRMT10A NCF1 CDKN2B ARL9 ITGB2 GNPNAT1 RHPN2 RAB5C SALL4 ATF6B F2RL1 KLHL42 MUC4 TRIP10 FOXL2NB NR6A1 RSBN1L FZD6 ABTB2 ITGB4 MAN1A1 PRDM4 MRPL53 INPP5D L3MBTL1 AASS NCR3LG1 R3HDM1 FOLR1 SLC7A2 ETV5 KRT6C PLEKHA2 MUSTN1 MCOLN2 BIRC3 EFHD2 SLC2A4RG CYB5R1 LMO1 CD70 ZCCHC24 RAB38 WDFY1 CRIP1 GBP6 PIM1 ETFRF1 BAMBI RGS16 ARL4D PLA2G12A RAC2 ATP11A PARD6B SECISBP2L ZNF70 HEXIM1 CRYBG2 RAB8A CEP68 TJP3 IGFBP2 GPRC5A DAZAP2 FOXO6 GADD45B GLIS2 IGFBP6 RAET1E CAPRIN2 MPP2 BLNK PLCG2 STARD5 PSCA RCOR2 MYL7 EMC3 RSAD2 HRK NAPG PPP4R4 DCUN1D5 METRNL ZBTB2 DACT3 KLK10 AHNAK CST6 GXYLT1 OVOL1 SGTB KRT18 WSB2 H1-3 SRPX JPH2 GNAO1 TJP2 INPP5A ADORA2A TMEM158 HOXD8 EBI3 COXFA4L3 GLIPR1 PLA2G4A TBC1D3B ARHGAP25 JDP2 ADGRA2 NOCT HFE PLXNA2 CCL3 LYLDT1 DYRK2 TNNC1 MTSS1 SNAPC1 TNXB DZIP1L PLCB2 KRT6A GSG1 HID1 RABGAP1 BIVM VSTM1 HTR1D COL5A2 CCL20 SP140 KLHL30 SCML1 CHURC1 SAMD9L EIF4EBP2 WWC2 SGPP1 RAB3A IFI16 LTB HMGA2 OCLN MMP13 MCM7 KLHL2 DIO2 QTGAL RBM8A CCRL2 LIPH IL40 SLC35A5 WDR59 DTD2 CUX1 ANKRD52 XPOT FAHD1 SPTY2D1 TCEAL1 CPAMD8 ITGBL1 MAB21L4 ST3GAL3 RIMBP3 SCN4B TNFSF9 NLRP3 FAM81A PBX1 BSPRY VILL MMACHC PDGFB LPAR3 ARL13B MTR METTL21A MAPK9 KRT80 TENT5A SFXN2 IFNLR1 TSPAN2 LRRC56 CSTA TRIM14 SHLD2 LPP SPOP ADAMTSL4 SPRED1 PRR15L TAPT1 CBFB FAM50B PRKAG2 FBXO28 RBM4 MYL11 ZNF177 TNFSF15 ANKRD46 AQP10 CEMIP MTMR9 FAT2 ASB2 TRIM31 NSD2 GAB2 RBM43 LAMP3 C5orf15 TENM2 CAV2 ACKR3 TMEM139 MAP2 FAM199X S100P FGD3 TMEM130 PLXNB3 PLAC1 USP40 ARRDC3 ERGIC1 GULP1 OAS2 C11orf86 NAPEPLD MMP7 ZCCHC2 ARAP2 IFI35 ALPP GDPD3 VAMP3 PTHLH PGM2L1 VPS33A ASPHD1 NPPB DLC1 MMP15 RNASE4 NDUFAF3 TMPRSS7 VASN KIF21B GARRE1 IL1B PRKAR2B RNASE7 TBC1D8B TXK ACTRT3 TBC1D2B CGN BACH2 LYNX1 TMEM243 KLK5 AKR1B15 TRPV6 FOXR2 HSPA4L FSTL3 E2F7 CALHM3 TGM1 ZNF277 MDK PTPRJ CD8A IL1A DDRGK1 RTTN LAMP2 MMP1 HSD17B11 NMU GJB2 FEZ1 SLC2A14 RASSF8 POLE3 CNPY4 HIPK3 NES POMK KRT8 GJA3 KRT86 PLEKHA4 DNM3 ZNF148 WDR45 SDC1 CLDN12 ASB13 PLEKHH1 MMP11 NCF2 LIMCH1 CDA BMF MPC1 EFR3B FGFR1 BRMS1L DSG3 KLHL13 FOLR3 SAA4 DOK3 GALNT3 BTN2A2 TERF2IP KREMEN1 TRIM54 LRG1 GIMAP2 MIMS2 GALT LDHD ROR1 ACTR1B PAGE2 DYNC2H1 TXNDC17 SH3BGRL2 FCRLA TTC8 SSH2 WEE1 RAPGEFL1 MYBPHL FLG CFL2 SEMA3D PSG8 DLK2 LYPD6B SEMA4D SEMA4A DDAH1 ATG5 UGCG SPRYD3 LPAR1 UXT APCDD1L UACA SPTSSA MTMR4 SLCO4A1 PKIB TENM3 RIPOR3 PXMP4 NIN UBD SH2B2 PLSCR4 RAB11FIP4 PRDM8 ABCB10 P3H2 CEP164 FYCO1 CMTM6 SMAP2 SOAT1 CD2AP CCDC80 TLR3 DRD4 LPCAT2
Column: 41419_2018_893_MOESM2_ESM.xlsx-2-fold_in_3_OSCC_cell_lines-Unnamed_1
Caption: To further clarify the molecular function of DLEU**1**  Supplementary Table 1

Paper: PMC6070574
